Paper: PMC3503449
Gene lists read by software from the paper's tables and supplementary files (Rummagene). Names were converted to human gene symbols, whatever the organism studied; row order is not kept.

Column: v1.xml-Table_1-Up-regulated
Genes (20): SGK3, GREB1, KLK11, FHL1, NPY1R, AMPD1, RHOBTB3, MYBL1, GJA1, PTGES, CA2, EGR3, PDZK1, GFRA1, SLC1A1, TFF1, AREG, TMEM164, PLOD2, MGP

Column: v1.xml-Table_1-Unnamed_3
Genes (20): PLS3, TFPI, L1CAM, PMP22, AQP3, PSD3, SOX11, TIMP3, TAGLN, PCSK2, DKK1, SPANXA1, NT5E, TNS3, EPAS1, ITGB6, SGCG, FBN2, SELENOP, APOD

Column: v1.xml-Table_2-Up-regulated
Genes (20): PKIA, AGR2, CYP26B1, GALNT12, KCNJ8, DLGAP5, ECT2, RET, B3GALNT1, DBF4, MYBL1, BUB1, RLN2, PBK, TFF1, CDKN3, SLC9A6, RABEP1, CDKN2C, TOP2A

Column: v1.xml-Table_2-Unnamed_3
Genes (20): ATF3, EPAS1, MAOB, EFEMP1, APOD, SNAI2, FHL2, SOX11, NUAK1, FBN2, NT5E, COL5A1, TAGLN, PLS3, SELENOP, CCN5, SPANXA1, ITGB6, PCSK2, L1CAM
